Paper: PMC2793116
Source: Rummagene, which extracts columns of genes from supplementary tables. Genes are given as human symbols even where the study used another organism, and not in the table's order.

Column: v1.xml-Table_2-Gene
Genes (5): GAPDH, PSMB8, PSMB9, TAP1, TAP2
